Paper: PMC10120725
Source: Rummagene, which extracts columns of genes from supplementary tables. Genes are given as human symbols even where the study used another organism, and not in the table's order.

Column: media-1.pdf-5-Antibody
Genes (11): ACADM, KDM5B, TNNI3, ACADVL, ACTN2, ECHDC3, CPT1B, ESRRA, KDM5A, MYBPC3, KDM5C
